Paper: PMC11197100
Source: Rummagene, which extracts columns of genes from supplementary tables. Genes are given as human symbols even where the study used another organism, and not in the table's order.

Column: jo4c00933_si_001.pdf-1-Cat
Genes (5): C3, C2, C6, C5, C4A

Column: jo4c00933_si_001.pdf-3-Cat
Genes (6): C5, C7, C3, C6, C4A, C2
